Paper: PMC6348838
Gene lists read by software from the paper's tables and supplementary files (Rummagene). Names were converted to human gene symbols, whatever the organism studied; row order is not kept.

Column: DM2019-5160565.nxml--Target
Caption: For bright field IHC, tissue sections were dewaxed and incubated in antigen retrieval solutions (**Table 1**)  List of the used antibodies, antigen retrieval (AR), dilutions, and Opal dyesDilutionCD3CD4CD8FOXP3CD20CD68CD56CD11cTIGITPD-1
Genes (6): CD4, CD68, CD8A, FOXP3, NCAM1, TIGIT
